Source: Rummagene, which extracts columns of genes from supplementary tables. Genes are given as human symbols even where the study used another organism, and not in the table's order.

Genes (11): STAT3 BCL2L1 PLA2G7 NCAM1 ALDH1A1 ACTR3 CDC42 LIMK1 ITGB1 CASP8 DSCAM
Column: oncotarget-02-1176-s004.pdf-0-Gene
Caption: designed and selected with the help of Universal ProbeLibrary Assay Design Center (Roche Diagnostics) (**Supplemental Table S4**)

Paper: PMC3282076
